Paper: PMC4935848
Gene lists read by software from the paper's tables and supplementary files (Rummagene). Names were converted to human gene symbols, whatever the organism studied; row order is not kept.

Column: srep29085-s4.xls-Sheet1-Unnamed_5; srep29085-s6.xls-Sheet1-Unnamed_2; srep29085-s5.xls-Sheet1-Unnamed_5
Caption: Supplementary Table S3
Genes (28): ALDH9A1 ANO9 ASIC3 ATP11C BRD3 CD163L1 CRNKL1 F5 GLB1L3 HDC LRSAM1 MAGEC3 MYOM2 NRTN OTUD7A OXER1 PHLDB3 RALY RGL3 SLC1A2 SLC26A1 TCF4 TMTC1 TP53BP1 UHRF2 USH1C UTP20 ZFR2

Column: srep29085-s3.xls-Sheet1-Unnamed_5
Caption: Supplementary Table S2
Genes (47): AKAP6 ALDH9A1 AMBRA1 ANO10 ANO9 ASIC3 ATP11C BRD3 CD163L1 COX10 CRNKL1 FLNA GAK GLB1L3 HDC ITGAE LATS2 LRSAM1 MAGEC3 MAN2C1 MGAT5B MGST3 MYOM2 NRTN OMP OTUD7A OXER1 PHLDB3 RALY RGL3 RIMS4 SLC1A2 SLC26A1 SLC30A9 TCF4 TMTC1 TP53BP1 UHRF2 UQCRHL USH1C USP31 UTP20 WASHC4 WDFY4 WDR27 ZBTB39 ZFR2

Column: srep29085-s2.xls-Sheet1-Unnamed_5
Caption: Supplementary Table S1
Genes (58): AKAP6 ALDH9A1 AMBRA1 ANO10 ANO9 ASIC3 ATP11C BRD3 CD163L1 COMT COX10 CRNKL1 CROCC FLNA FMN2 FSCN3 GAK GLB1L3 GYPC HDC ITGAE LATS2 LRSAM1 MAGEC3 MAN2C1 MGAT5B MGST3 MYOM2 NRTN OMP ONECUT1 OTUD7A OXER1 PAX8 PDE11A PHLDB3 RALY RGL3 RIMS4 SLC1A2 SLC26A1 SLC30A9 TCF4 TMTC1 TP53BP1 UHRF2 UQCRHL USH1C USP17L18 USP31 UTP20 VENTX WASHC4 WDFY4 WDR27 XG ZBTB39 ZFR2
